Paper: PMC9784346
Gene lists read by software from the paper's tables and supplementary files (Rummagene). Names were converted to human gene symbols, whatever the organism studied; row order is not kept.

Column: toxins-14-00833.pdf-1-Genes
Genes (6): CD36, CPT1A, DGAT1, DGAT2, FAS, SCD
